Gene lists read by software from the paper's tables and supplementary files (Rummagene). Names were converted to human gene symbols, whatever the organism studied; row order is not kept.

Genes (6): BOP1, CAPRIN1, ILF3, PRKCSH, SHANK3, TUFM
Column: media-1.xlsx-Supplementary_file_13-Gene
Caption: experiments, we sequenced an average of ~109M reads and obtained ~15M transcriptome mapping footprints (**Supplemental file 2**)  Supplementary file 1 - List of oligos This table contains a list of oligos used for cloning and RT-qPCR analysis.Supplementary file 2 - Basic Mapping Statistics This table contains some critical mapping statistics such as the depth of the sequencing libraries, number of mapped reads and number of reads after quality filtering and deduplication.Supplementary file 3 - List of highly covered transcripts This table contains the list of transcripts having CDS density ≥1. CDS density is defined as the total number of footprints mapping to CDS divided by the length of CDS.Supplementary file 4 - Differential RNA expression between HEK293T cells expressing Nsp1 compared to Nsp2 This table contains the list of transcripts with significant expression changes between Nsp1 and Nsp2 expressing cells.Supplementary file 5 - List of enriched gene ontology terms for genes with differential RNA expression This table contains the gene ontology analysis results for genes with differential expression. FuncAssociate (Berriz et al. 2009) was used to determine significantly enriched gene ontology (GO) terms. A permutation based multiple hypothesis testing correction was adopted to calculate adjusted p-values (Berriz et al. 2009). The background set included ~18k genes with HGNC gene identifiers.Supplementary file 6 - Differential translation efficiency between HEK293T cells expressing Nsp1 compared to Nsp2 This table contains the list of transcripts with significant translation efficiency changes between Nsp1 and Nsp2 expressing changes.Supplementary file 7 - List of enriched gene ontology terms for high-TE genes This table contains the gene ontology analysis results for genes with differential translation efficiency. FuncAssociate (Berriz et al. 2009) was used to determine significantly enriched gene ontology (GO) terms. A permutation based multiple hypothesis testing correction was adopted to calculate adjusted p-values (Berriz et al. 2009). HGNC gene identifiers were used for all analyses.Supplementary file 8 - Unmatched sequence feature statistical tests This table contains the summary of Kruskal-Wallis and Dunn’s post-hoc test results for comparative gene sets. Dunn’s p-values were adjusted by the Benjamini-Hochberg (BH) procedure.Supplementary file 9 - Covariate-matched sequence feature statistical tests This table contains the summary of significant matched comparison by t-test and Wilcoxon rank sum tests. Matched_on field indicates which covariates (feature - regions) were matched when selecting control non-DE genes for comparison to the high-TE genes.Supplementary file 10 - oRNAment RBP site counts- Filter C This table contains the RBP site counts with a matrix similarity score >= 0.9 for each RBP and region. The annotation field represents either the high-TE genes or matched, mutually exclusive non-DE gene sets.Supplementary file 11  [...]

Paper: PMC7523102
